Paper: PMC10937681
Gene lists read by software from the paper's tables and supplementary files (Rummagene). Names were converted to human gene symbols, whatever the organism studied; row order is not kept.

Column: main.nxml-Table_6-Companies
Genes (5): C2 C5 C4A C6 C3
